Paper: PMC7829312
Source: Rummagene, which extracts columns of genes from supplementary tables. Genes are given as human symbols even where the study used another organism, and not in the table's order.

Column: fvets-07-609518.nxml--Gene_name
Caption: roles of these genes in sperm functional attributes and embryonic development are given in **Table 4**  Reported function of 10 fertility-related differentially expressed genes in low-fertile buffalo bull spermatozoaYBX1RPL39PGAM1CASP4TFAP2CH3F3BZAR1CHRNA3MAP2K6ORAI3
Genes (10): CASP4, CHRNA3, H3-3B, MAP2K6, ORAI3, PGAM1, RPL39, TFAP2C, YBX1, ZAR1

Column: Table_1.XLSX-Differentially_expressed-GeneName
Caption: The detailed list of differentially expressed transcripts between high- and low-fertile buffalo bull spermatozoa  Click here for additional data file
Genes (2090): AAGAB, ABCA9, ABCC10, ABCC4, ABCC5, ABHD16A, ABHD17C, ABO, ABR, ACAP3, ACBD3, ACBD6, ACE, ACLY, ACOT7, ACOT8, ACP1, ACP4, ACSS3, ACTG1, ACTR3, ACTR3B, ADAM12, ADAM23, ADAMTS1, ADAMTS14, ADAMTS18, ADAMTS9, ADAMTSL4, ADCY6, ADH6, ADIPOR2, ADNP2, ADORA2A, ADRB2, ADRB3, ADSS2, AFAP1L1, AFF1, AFF3, AFF4, AGFG1, AGK, AGO4, AGPAT4, AGRN, AHCYL2, AHDC1, AHNAK2, AIF1L, AIFM3, AIG1, AIMP1, AIMP2, AK2, AK4, AKAP10, AKAP13, AKAP7, AKIP1, AKR1B1, AKR1C3, AKR1C4, AKT1S1, ALB, ALDH16A1, ALDH18A1, ALDH2, ALDH4A1, ALDH8A1, ALG1, ALG11, ALKBH6, ALOX15, AMD1, AMN, AMN1, AMPD2, AMZ1, ANGPT1, ANKIB1, ANKRD1, ANKRD17, ANKRD33, ANKRD40, ANKRD54, ANKRD55, ANKRD9, ANKS1B, ANKZF1, ANO4, ANXA2, ANXA5, AP1S1, AP3B1, AP3S1, AP4B1, APBA3, APCS, APH1A, APOA1, APOD, APP, APPBP2, AQP2, AQP4, AQP7, AQP9, ARFRP1, ARHGAP21, ARHGAP28, ARHGDIA, ARHGEF1, ARHGEF11, ARHGEF2, ARID4A, ARIH2, ARL1, ARL6IP1, ARL6IP4, ARL6IP6, ARMC1, ARMC8, ARPC1A, ARPC2, ARRDC1, ARSA, ART1, ARTN, ASPHD1, ATF4, ATG2A, ATG3, ATG4B, ATG7, ATL3, ATMIN, ATP1B3, ATP23, ATP2A2, ATP2C1, ATP2C2, ATP4A, ATP5F1A, ATP5F1E, ATP5MC1, ATP5MC3, ATP5MG, ATP5MK, ATP5PD, ATP6AP2, ATP6V0D2, ATP6V1A, ATP6V1C2, ATP6V1D, ATP6V1E1, ATP8B4, ATPAF1, ATXN2, ATXN7L3, ATXN7L3B, AURKAIP1, AURKC, AVP, B3GALT1, B3GAT1, B3GNT2, B3GNT4, B4GALT1, B9D2, BABAM1, BAG4, BANF1, BARHL2, BASP1, BAZ2A, BBOX1, BBX, BCAN, BCAS1, BCAT1, BCL2L2, BCL9L, BCO2, BDNF, BEND7, BET1, BEX2, BEX5, BICD2, BICDL2, BLOC1S6, BLVRA, BLZF1, BMP4, BMX, BNIP3L, BORCS8, BPI, BRAP, BRD10, BRD3, BRMS1L, BSDC1, BTBD10, BTF3, BTNL9, BUB1B, BUB3, BZW2, C1QTNF1, C1QTNF5, C2CD4B, C5AR2, C6, CA1, CA10, CA3, CA6, CACHD1, CACNA1I, CACNB4, CACNG1, CACNG2, CACNG6, CACYBP, CAD, CADM1, CADM3, CADPS, CALB1, CALD1, CALM1, CALM3, CALR, CAMK2D, CAMLG, CAMSAP1, CAMTA1, CANX, CAP1, CAP2, CAPN1, CAPN5, CAPN8, CAPRIN1, CASP1, CASP4, CASP8AP2, CASR, CASTOR1, CATSPERT, CAV1, CAV2, CBLL1, CBLN3, CBX3, CBX5, CBX6, CBX7, CCBE1, CCDC117, CCDC137, CCDC138, CCDC141, CCDC22, CCDC77, CCDC8, CCDC92, CCDC93, CCKAR, CCL26, CCNC, CCNF, CCNG1, CCNI, CCNT2, CCT2, CCT4, CCT6A, CD109, CD14, CD163L1, CD300LG, CD3D, CD47, CD6, CD83, CDC123, CDC27, CDH12, CDH18, CDH20, CDH22, CDK16, CDK20, CDK5, CDKL2, CDKN3, CDV3, CEACAM1, CEBPD, CEBPG, CELF1, CELF4, CELF6, CENATAC, CENPE, CENPO, CEP135, CEP41, CEP85L, CFAP70, CFAP92, CFTR, CGGBP1, CHCHD2, CHD7, CHD9, CHGB, CHML, CHMP3, CHMP4B, CHMP5, CHN1, CHRNA1, CHRNA3, CHST1, CHTF8, CHTOP, CIAO2A, CIAO3, CIDEC, CISD1, CIST1, CIZ1, CKAP4, CKB, CKS2, CLCN7, CLDN3, CLDN5, CLEC11A, CLEC12B, CLEC3B, CLEC4A, CLEC5A, CLEC6A, CLIP1, CLIP3, CLNS1A, CLRN3, CLSTN3, CLU, CLUL1, CMPK2, CMTM6, CNGA2, CNGB1, CNIH1, CNIH4, CNKSR3, CNMD, CNN3, CNNM2, CNOT1, CNOT12, CNOT6L, CNOT7, CNST, CNTN6, COL18A1, COL27A1, COL4A2, COL4A3, COL7A1, COL8A1, COMMD6, COMMD8, COMP, COPB1, COPG2, COPS4, COQ10B, COQ5, CORO2A, COX11, COX4I1, COX5A, COX6B1, COX7A2, COX7B, COX7C, COX8A, COXFA4, CP, CPA1, CPAP, CPEB1, CPEB3, CPLX1, CPNE3, CPNE4, CPPED1, CPSF3, CPZ, CRADD, CRCP, CREBBP, CREG1, CRIM1, CRLF3, CRTC3, CRYAA, CRYBA1, CRYBG2, CRYZ, CSKMT, CSNK1D, CST3, CSTF3, CTBP2, CTNNA3, CTNNBIP1, CTPS2, CTSF, CTSL, CTU1, CUX2, CWC25, CWF19L1, CXXC1, CXXC5, CYB5A, CYBA, CYFIP2, CYP11B2, CYP3A5, CYP8B1, DARS2, DBH, DBX2, DCAF11, DCAF15, DCDC1, DCK, DCLK1, DCN, DCT, DCTN5, DCTPP1, DDAH2, DDHD2, DDO, DDOST, DDX20, DDX28, DDX39A, DDX5, DEFB103B, DEK, DERL2, DERL3, DESI2, DET1, DGKB, DHH, DHRS7B, DHX33, DHX40, DHX9, DIAPH1, DIXDC1, DKK3, DLC1, DLG5, DLX3, DLX5, DMRTA2, DMTF1, DNAH7, DNAI2, DNAI3, DNAJA1, DNAJB7, DNAJB9, DNAJC16, DNAJC6, DNMT3A, DNMT3L, DOC2A, DOCK11, DOCK3, DOCK4, DOCK6, DPH2, DRD1, DRD5, DRGX, DSG4, DUS2, DUSP1, DUSP29, DUSP6, DUSP7, DUSP9, DUT, DYNC1LI2, DYNLL1, DYNLT2, DYRK1B, DZIP1, E2F5, EBF1, EBF2, EBP, ECM2, EDN3, EEF1A1, EEF1B2, EEF2, EFCAB14, EFCAB9, EFNA5, EFNB1, EFNB3, EGFL8, EGLN2, EIF1, EIF2D, EIF2S3, EIF3E, EIF3L, EIF4A2, EIF4G2, EIF4G3, ELAC1, ELAVL3, ELAVL4, ELF1, ELMO1, ELN, ELOVL7, EMC8, EMID1, ENAM, ENG, ENO1, ENOPH1, ENOSF1, ENTPD8, ENY2, EPC1, EPHA4, EPHB1, EPPK1, EPRS1, ERAP2, ERC2, ERH, ERLIN2, ERO1A, ESRRG, ESS2, ESYT1, ETS1, ETV1, ETV6, EVC2, EVX2, EWSR1, EXD3, EXOC1, EXOC3L1, EXOC3L4, EXOC8, EXOSC1, EZH1, EZH2, F12, F2RL2, F3, FAAH, FABP4, FADS3, FAM110B, FAM114A2, FAM120B, FAM204A, FAM20A, FAM32A, FAM53C, FANCA, FARP1, FAT2, FBN2, FBXO10, FBXO16, FBXO22, FBXO28, FBXO33, FBXO47, FBXW2, FCAR, FCGRT, FDX2, FGD4, FGF18, FGFR1, FGFR2, FHIP2A, FHL3, FIG4, FIGNL2, FIP1L1, FKBP10, FKBP15, FKBP1A, FKBP2, FKBP3, FLAD1, FLRT2, FLRT3, FLT1, FMN1, FMNL3, FMR1, FN1, FNBP1, FNDC3B, FOLR2, FOXL1, FOXN3, FOXR1, FRAT1, FRY, FRYL, FST, FSTL1, FUCA1, FUT1, FUT7, FYN, FZD1, G3BP1, GABRA2, GABRB1, GABRG1, GABRG3, GALNT16, GALNT18, GAPDH, GAPDHS, GAPVD1, GAR1, GASK1B, GBP4, GBP6, GC, GCC1, GCK, GCSH, GDF10, GFAP, GFM2, GFPT2, GGT5, GGTA1, GHRL, GIMAP5, GIPC2, GIT1, GK, GLCCI1, GLE1, GLIPR1L1, GLO1, GLOD4, GLRB, GLRX, GLYATL2, GMDS, GMEB1, GMPS, GNAI2, GNAS, GNG10, GNG12, GNGT2, GNL3, GNPDA1, GNPTAB, GNPTG, GOLGA7B, GOLGB1, GOT2, GPAT4, GPBP1L1, GPD1L, GPNMB, GPR173, GPR19, GPR63, GREB1, GRIA2, GRIP1, GRM8, GSE1, GSK3B, GSN, GSPT1, GSR, GSTA3, GSTA4, GSTCD, GSX1, GTF2IRD1, GTF3C1, GTF3C2, GUCY1B1, GUF1, GUSB, H1-3, H1-7, H2AC6, H2AZ1, H3-3A, H3-3B, H3-5, HACE1, HACL2, HARS2, HAS2, HAT1, HAUS8, HAVCR2, HBB, HBEGF, HCFC2, HCK, HDGF, HDGFL1, HES5, HFM1, HIGD1B, HKDC1, HMCN1, HMGB1, HMGCS2, HMGN1, HMGN2, HMGXB3, HMMR, HNF4G, HNRNPA1, HNRNPA3, HNRNPC, HNRNPDL, HNRNPK, HNRNPM, HNRNPUL1, HOPX, HOXC13, HOXD9, HPGDS, HS3ST1, HSBP1, HSP90AA1, HSPA1A, HSPA4, HSPA5, HSPA8, HSPD1, HSPE1, HTR1B, HTR3B, HTR4, HYCC2, IDE, IDH3B, IFI16, IFNW1, IFT25, IFT70A, IGF2, IGF2BP3, IGLL1, IGSF9, IGSF9B, IHH, IK, IKZF3, IL13, IL17RD, IL6R, ILDR1, ILF2, IMPDH2, INCENP, ING2, ING3, INHBA, INPP1, INSIG1, INTS1, INTS6, INTS7, IPO8, IQGAP1, IRAG1, IRAK4, IRF2BP2, IRX3, IRX5, ISCA1, ISCA2, ISL2, ISOC1, IST1, ITGAV, ITGB2, ITGB3BP, ITGB4, ITGB7, ITIH5, ITLN2, ITPR1, ITSN1, IVD, IVL, IYD, JDP2, JMJD1C, JPH1, JUP, KANK1, KANSL2, KARS1, KASH5, KAT6A, KAT6B, KATNAL1, KBTBD6, KBTBD7, KCNA1, KCNAB1, KCNB2, KCNH7, KCNJ15, KCNK15, KCNK2, KCNK5, KCNMA1, KCNS3, KCTD6, KDM2A, KDM5B, KDM5C, KEAP1, KHDRBS3, KIAA1958, KIAA2013, KIF13B, KIF22, KIF23, KIF26B, KIF3A, KIF3C, KIFBP, KIFC2, KLF13, KLF15, KLF4, KLF6, KLHDC10, KLHDC3, KLHDC9, KLHL24, KLHL26, KLHL28, KLHL30, KLHL32, KLHL34, KLHL4, KLRD1, KMT2C, KMT5A, KMT5B, KPNA1, KPNA2, KRT12, KRT222, KRT24, KRT35, KRT39, KRT85, KRT9, KRTAP1-1, KRTAP9-2, KRTDAP, KSR2, KTN1, KXD1, KYAT1, LAD1, LAMTOR1, LAPTM4B, LARP1, LARP7, LAX1, LBR, LCORL, LDHA, LDHB, LEMD3, LETMD1, LFNG, LGALS4, LGALSL, LHFPL2, LHX2, LHX5, LHX9, LIMA1, LIMK2, LIPC, LMBRD2, LMF2, LMO2, LMOD2, LONRF3, LOX, LPCAT3, LPIN1, LRATD1, LRFN2, LRFN4, LRP10, LRRC3, LRRC45, LRRC47, LRRC4C, LRRC58, LRRN3, LRRTM1, LRWD1, LSAMP, LTB4R, LUM, LY6D, LYN, LYPD1, LYPD3, LYPLA1, LYSMD1, LZTS1, LZTS2, MACO1, MAD2L1, MAG, MAGEB16, MAGEF1, MAGI3, MALT1, MAMLD1, MANBA, MAP1B, MAP2K4, MAP2K6, MAP3K12, MAP3K13, MAP7, MAPK1, MAPK10, MAPK11, MAPK8, MAPK9, MAPKAP1, MARK1, MAT2A, MBOAT1, MC4R, MCC, MCL1, MCUB, MDFIC, MDGA2, MDK, MEAF6, MED23, MED26, MEF2C, MEOX1, MESD, METAP1D, METTL15, METTL9, MFAP4, MFF, MFRP, MFSD1, MFSD6, MGAT4C, MICALL1, MICU2, MIEF2, MIER1, MINAR1, MINDY2, MIX23, MKRN1, MKRN2, MLLT3, MMP1, MMP15, MMP3, MNX1, MOCS3, MOG, MON2, MORF4L1, MOSPD3, MOV10, MPDU1, MPHOSPH9, MPP7, MPPED2, MPZL3, MRC2, MRPL10, MRPL30, MRPL39, MRPL49, MRPL53, MRPS14, MRPS15, MRPS18A, MRPS18B, MRPS26, MRPS33, MRTO4, MSMO1, MSRB2, MSX1, MT1E, MTCH1, MTCL2, MTFMT, MTHFSD, MTIF3, MTMR2, MTPN, MTTP, MTUS2, MTX1, MUC1, MUC2, MVK, MXI1, MYADM, MYBL2, MYBPC3, MYBPHL, MYCBP, MYCBP2, MYCL, MYH7, MYL12A, MYL6, MYO1G, MYO9B, MYOG, MYOZ2, MYOZ3, MYPN, NAA20, NAA30, NAB1, NACA, NACC2, NADK2, NAE1, NAIF1, NALCN, NAP1L1, NARS1, NAT9, NBEA, NCAM1, NCAN, NCK1, NCOA1, NCOA7, NDE1, NDEL1, NDFIP2, NDRG4, NDUFA1, NDUFA2, NDUFA5, NDUFB1, NDUFS4, NECAP2, NEFH, NEGR1, NEK2, NELFCD, NELFE, NELL2, NET1, NEUROG2, NEXN, NFATC3, NFE2L1, NFIA, NFKBIA, NGDN, NGRN, NHEJ1, NHERF1, NIPA1, NIPBL, NIPSNAP1, NKAIN2, NKAPL, NKD2, NKTR, NKX1-2, NKX2-1, NKX3-1, NLGN3, NLK, NOAZFP, NOP10, NOS2, NOTUM, NPAS3, NPEPPS, NPM1, NPPC, NR2E3, NR2F2, NR5A2, NRG1, NRXN1, NRXN3, NSA2, NSD1, NSD2, NSD3, NSFL1C, NSUN5, NT5C3B, NT5DC1, NTAN1, NTNG1, NUAK2, NUCKS1, NUDT19, NUDT2, NUDT7, NUF2, NUP205, NUP43, NUP88, NUPR1, NUTF2, NXN, NXPE4, OBSCN, OCIAD1, ODC1, OGDH, OGG1, OLFML2B, OPN1SW, OPTN, OR10A6, OR10K2, OR1D5, OR1Q1, OR2AT4, OR2M3, OR2T6, OR4C46, OR4N4, OR51D1, OR52K1, OR5AR1, OR6A2, OR6C68, OR6C75, OR6F1, OR9G1, ORAI3, OSBPL10, OSBPL1A, OSBPL9, OSCAR, OSGEPL1, OTUD4, OXR1, P2RY2, P3H2, PABIR1, PABPC1, PABPC4, PABPC5, PABPN1, PACSIN2, PAK1, PAK1IP1, PAK5, PALS1, PAPOLA, PAPOLG, PAPSS2, PARD3B, PARP16, PARP6, PAX6, PAX7, PCBP1, PCBP2, PCDH12, PCDH17, PCDH19, PCDH9, PCDHGA6, PCGF2, PCGF6, PCNA, PCNX3, PCP4L1, PCYT1A, PCYT2, PDCD4, PDCL, PDE1B, PDE4DIP, PDIA4, PDK3, PDK4, PDLIM1, PDYN, PEBP1, PECR, PELP1, PER1, PEX11B, PEX11G, PEX6, PFKL, PFN2, PFN3, PGAM1, PGD, PGGT1B, PGM5, PHACTR3, PHF14, PHF5A, PHF6, PHKG2, PI3, PI4K2A, PI4K2B, PIGM, PIGP, PIGT, PIGY, PIK3CG, PIK3IP1, PIM1, PINX1, PIP4P1, PITHD1, PKN1, PKP4, PLCB3, PLEKHA3, PLEKHB2, PLEKHG1, PLEKHG7, PLEKHH3, PLK2, PLOD1, PLPP3, PLPP6, PLPPR1, PLXDC1, PMEPA1, PMP2, PMPCB, PNISR, PNPLA6, POGLUT2, POLD3, POLE4, POLR1D, POLR1H, POLR2E, POMGNT1, PON2, POR, POU3F2, POU6F2, PPA2, PPARGC1A, PPFIA3, PPFIBP1, PPM1F, PPP1R15B, PPP1R1B, PPP1R37, PPP2CA, PPT1, PRAM1, PRDM1, PRDM16, PRDM5, PRDX6, PRELID1, PRKAA2, PRKAR2A, PRKCB, PRKG1, PRL, PRNP, PROX1, PRPF3, PRPF4, PRPF6, PRPH, PRR19, PRRC2C, PRRG1, PRRG4, PRRX1, PRSS57, PSMA2, PSMA6, PSMA7, PSMB5, PSMB6, PSMB7, PSMC6, PSMD11, PSMD2, PSMG2, PTCHD3, PTEN, PTF1A, PTGDS, PTGER2, PTGES3, PTGFRN, PTGR1, PTK2, PTMA, PTP4A1, PTP4A2, PTPN1, PTPN9, PTPRU, PTPRZ1, PTS, PTTG1, PUM1, PUM3, PURA, PUS3, PXMP4, QRICH1, RAB10, RAB11FIP3, RAB20, RAB22A, RAB5C, RAB9B, RABGAP1L, RABGGTB, RAD50, RAD51, RAD54B, RAD9B, RAE1, RALB, RAMP2, RAN, RARRES1, RASA2, RASAL2, RASGRP3, RASSF9, RBBP4, RBFOX1, RBL2, RBM12, RBM18, RBM22, RBM26, RBM39, RBM47, RBMS1, RBMX2, RBP1, RBPJ, RCAN3, RCHY1, RCN2, RCN3, RDH10, RDH14, RECQL4, REEP1, RELB, RELCH, REST, RETREG1, RETSAT, RFK, RGMA, RGS11, RGS14, RGS17, RGS4, RHOBTB1, RHOBTB2, RHOT2, RHOU, RHOV, RHPN1, RIC1, RIPK1, RIPK2, RLBP1, RLIM, RMDN3, RMI2, RNASE1, RND1, RNF130, RNF138, RNF145, RNF182, RNF216, RNF4, RNF41, RNGTT, RNPEP, RNPS1, ROBO1, ROMO1, RPA2, RPAIN, RPF1, RPL10, RPL10A, RPL11, RPL12, RPL13A, RPL14, RPL15, RPL17, RPL19, RPL21, RPL22L1, RPL23, RPL23A, RPL26L1, RPL27, RPL27A, RPL3, RPL30, RPL31, RPL32, RPL35A, RPL36, RPL36A, RPL37, RPL38, RPL39, RPL4, RPL5, RPL7, RPL9, RPLP1, RPS10, RPS12, RPS13, RPS15A, RPS19, RPS19BP1, RPS2, RPS20, RPS23, RPS24, RPS25, RPS26, RPS27A, RPS29, RPS3A, RPS4X, RPS4Y1, RPS6, RPS9, RRAGA, RRAGD, RRM2, RRN3, RRP36, RSPRY1, RTEL1, RTKN2, RTP4, RUBCNL, RUMY1, RUNX1T1, RWDD1, RWDD4, RXFP1, RXRG, RYBP, S100A16, S1PR1, S1PR3, SAMD11, SAMD12, SAMD14, SAMD8, SAP18, SAR1B, SARNP, SAXO1, SBF1, SCAMP2, SCAMP4, SCARA3, SCD, SCGB2A2, SCLY, SCML4, SCNN1A, SCP2, SCUBE2, SCYL3, SDF4, SDHAF2, SEC11C, SEC14L1, SEC14L3, SEC22A, SEC61G, SECTM1, SELENOS, SELENOT, SEMA4C, SEMA4F, SENP3, SERF1A, SERINC1, SERPINB4, SERPINC1, SESN2, SET, SETD5, SETDB1, SF3A3, SFSWAP, SFXN1, SGCG, SGK3, SGMS1, SGO1, SGSM3, SH2B1, SH2B3, SH2D5, SH3GL1, SHARPIN, SHD, SHE, SHMT1, SHOX2, SHROOM3, SIAH1, SIGLEC10, SIL1, SIM1, SIRPB1, SKA2, SKP1, SKP2, SLA, SLA2, SLC10A7, SLC11A2, SLC12A5, SLC16A10, SLC16A13, SLC16A4, SLC18A2, SLC19A2, SLC1A3, SLC20A1, SLC22A5, SLC23A3, SLC24A1, SLC25A15, SLC25A16, SLC25A27, SLC25A30, SLC25A33, SLC25A4, SLC25A5, SLC25A51, SLC25A6, SLC27A5, SLC2A2, SLC2A3, SLC30A7, SLC31A2, SLC33A1, SLC35E3, SLC35F3, SLC36A3, SLC38A10, SLC38A2, SLC39A10, SLC40A1, SLC43A2, SLC44A3, SLC46A1, SLC4A1AP, SLC4A4, SLC4A7, SLC5A12, SLC5A6, SLC6A12, SLC6A13, SLC6A5, SLC71A2, SLC7A10, SLC7A14, SLC7A4, SLC9A5, SLCO1B3, SLCO3A1, SLIRP, SLIT2, SLITRK4, SLURP1, SMAD2, SMAP1, SMG8, SMPD2, SMURF2, SMYD3, SNF8, SNRNP27, SNRPD1, SNRPE, SNTB2, SNURF, SNW1, SNX12, SNX13, SNX21, SNX25, SNX27, SNX3, SNX30, SNX5, SOBP, SOCS1, SOCS5, SOCS7, SON, SORBS2, SORCS3, SORL1, SOS2, SOX1, SOX13, SOX30, SP1, SP140L, SPARC, SPATA6, SPC24, SPDEF, SPECC1L, SPEN, SPIC, SPOCK2, SPPL2A, SPRR3, SPSB2, SPTA1, SPTBN1, SREBF2, SRF, SRI, SRP14, SRP54, SRPK3, SRSF10, SRSF3, SRSF9, SS18L1, SSB, SSBP1, SSBP4, SSU72, ST13, ST8SIA1, STAC3, STAMBPL1, STARD5, STBD1, STC1, STEAP3, STIP1, STK11IP, STK32C, STMN1, STOML3, STON2, STT3A, STX18, STYXL1, SUCLG1, SUGP2, SULT1A1, SUMO1, SUMO2, SUMO3, SUZ12, SVBP, SVOP, SWAP70, SYN3, SYNC, SYNE2, SYNPO, SYPL1, SYTL3, SYVN1, TAAR6, TAF2, TAF8, TAF9, TAFA4, TAGLN2, TAMALIN, TAOK3, TARS2, TATDN1, TAX1BP1, TBP, TCAF1, TCAP, TCERG1, TCF12, TCF23, TCF3, TCF4, TCHP, TCP1, TDRD6, TENM1, TENM4, TENT5A, TES, TET2, TEX261, TFAP2C, TFB1M, TFB2M, TFDP2, TFPI2, TFPT, TFR2, TGM3, TGS1, THNSL1, THNSL2, THTPA, TIA1, TIAM1, TIE1, TIMM9, TIMP2, TIMP4, TIPE1, TLE1, TLE3, TLK2, TLN1, TLR2, TLR6, TM7SF3, TMA7, TMBIM6, TMC4, TMCO1, TMED1, TMED9, TMEM107, TMEM11, TMEM132E, TMEM134, TMEM139, TMEM171, TMEM183A, TMEM184A, TMEM26, TMEM278, TMEM38A, TMEM41B, TMEM44, TMEM51, TMEM59, TMEM59L, TMEM63B, TMEM67, TMOD2, TMPRSS11A, TMPRSS2, TMUB1, TMUB2, TNFAIP6, TNFRSF13C, TNFRSF18, TNFRSF25, TNFRSF6B, TNFSF12, TNFSF15, TNFSF8, TNFSF9, TNIP2, TNN, TNNI3K, TNNT1, TNRC18, TNRC6B, TOB1, TOE1, TOM1, TOM1L1, TOMM20, TOP1, TOP2B, TOR1AIP2, TOX, TP53I11, TPD52, TPK1, TPM1, TPM3, TPSAB1, TPT1, TRA, TRA2A, TRAPPC6A, TRDN, TREML1, TRH, TRIM10, TRIM2, TRIM23, TRIM25, TRIM44, TRIM49, TRIM5, TRIM71, TRMT10C, TRPC1, TRPS1, TRRAP, TRUB2, TSC1, TSG101, TSLIG1, TSLIG3A, TSPAN13, TSPAN3, TSPAN32, TSPYL1, TTC14, TTI2, TTLL2, TTLL5, TTLL6, TTLL7, TTR, TUBA1A, TUBA1B, TUBB2A, TUBB2B, TUBB4A, TUSC3, TXNIP, TXNL1, TXNRD1, TYK2, TYW2, UBA52, UBAC2, UBALD2, UBE2D3, UBE2D4, UBE2E3, UBE2F, UBE2I, UBE2L3, UBE2S, UBE3C, UBL5, UBLCP1, UBR1, UBXN4, UCHL3, UCMA, UCP3, UFD1, UFL1, UFM1, UGCG, UGDH, UGT1A1, UHRF1, ULBP3, ULK1, UPF2, UQCR11, UQCRB, UQCRH, USF3, USO1, USP10, USP11, USP13, USP14, USP20, USP25, USP32, USP50, USP53, USP9X, USPL1, UTP11, UTP6, UTRN, VAMP2, VAMP4, VAPB, VAV3, VCF1, VCL, VCP, VDAC1, VEGFD, VIM, VLDLR, VMA21, VN1R2, VPS16, VPS25, VPS4A, VPS53, VPS54, VSIG8, VSNL1, VTI1A, VTI1B, WASHC3, WBP1, WDFY2, WDR1, WDR24, WDR46, WDR5, WDR6, WDR87, WEE1, WEE2, WNT6, WSCD1, WTAP, WWC1, WWC2, XBP1, XKR8, XPNPEP1, XPO6, XPR1, XRCC1, XRN2, XRRA1, XTBD1, YAE1, YARS1, YARS2, YBX1, YIPF3, YPEL5, YRDC, YTHDF3, YWHAB, YWHAQ, YY1, ZAR1, ZAR1L, ZBTB10, ZBTB16, ZBTB20, ZBTB21, ZBTB33, ZBTB38, ZBTB43, ZBTB8B, ZC3H12A, ZC3H18, ZC3H3, ZCCHC17, ZCCHC8, ZCRB1, ZDHHC16, ZER1, ZFAND2A, ZFAND6, ZFHX4, ZFP36L1, ZFP36L2, ZFP64, ZFR, ZFR2, ZFYVE16, ZIC2, ZKSCAN8, ZMAT3, ZMIZ2, ZMYND11, ZMYND8, ZNF106, ZNF12, ZNF133, ZNF148, ZNF197, ZNF226, ZNF23, ZNF274, ZNF280B, ZNF282, ZNF283, ZNF292, ZNF317, ZNF322, ZNF35, ZNF354A, ZNF367, ZNF383, ZNF419, ZNF462, ZNF521, ZNF536, ZNF540, ZNF547, ZNF583, ZNF606, ZNF628, ZNF629, ZNF653, ZNF664, ZNF667, ZNF692, ZNF7, ZNF740, ZNF75D, ZNF784, ZNF786, ZNF79, ZNF850, ZNHIT6, ZP4, ZPLD1, ZSCAN21, ZSWIM6

Column: Table_1.XLSX-Upregulated-GeneName
Caption: The detailed list of differentially expressed transcripts between high- and low-fertile buffalo bull spermatozoa  Click here for additional data file
Genes (98): ABCC10, ACOT8, AKT1S1, ANKRD40, AP4B1, ART1, ATG3, ATXN7L3, B3GAT1, B3GNT4, C1QTNF1, C1QTNF5, C2CD4B, CACNG1, CAPN1, CDH20, CHN1, CLRN3, CNGA2, CNOT12, CPLX1, CTSF, DDOST, DEFB103B, DUSP9, ETS1, FCAR, FCGRT, FDX2, FIGNL2, FKBP10, FOLR2, FRAT1, GCC1, GNAI2, HBB, IHH, INSIG1, INTS1, ITLN2, JDP2, KAT6A, KCNK15, KCNK5, KRT9, LMF2, LMOD2, LRFN2, LTB4R, MDK, MFAP4, MFRP, MRPS26, MYADM, NDFIP2, NEK2, NPPC, NUAK2, NUPR1, PAX7, PCDH12, PMEPA1, PPA2, PPP1R37, PRDM16, PRPH, RFK, RGMA, RND1, SENP3, SH2D5, SLA2, SLC43A2, SLC9A5, SNF8, SPRR3, SSBP4, STAC3, STK32C, SYVN1, TFR2, TIE1, TMEM171, TMEM26, TMEM63B, TMUB1, TNIP2, TRH, TRIM49, ULK1, USP50, VPS4A, WDR24, WDR46, XKR8, YRDC, ZER1, ZNF282

Column: Table_1.XLSX-Downregulated-GeneName
Caption: The detailed list of differentially expressed transcripts between high- and low-fertile buffalo bull spermatozoa  Click here for additional data file
Genes (480): ABCA9, ABCC5, ABHD17C, ACBD3, ACSS3, ADAM12, ADAMTS18, ADNP2, ADSS2, AGFG1, AGO4, AGPAT4, AIG1, AKAP7, AKR1C4, ALDH18A1, ALDH8A1, ANKRD1, ANO4, AQP9, ARHGAP28, ARIH2, ARL1, ARMC1, ARMC8, ATF4, ATP1B3, ATP23, ATP2C1, ATP5F1A, ATP5F1E, ATP6AP2, ATP6V0D2, ATP6V1A, ATP6V1C2, ATP6V1D, ATPAF1, AURKC, B3GALT1, B3GNT2, BABAM1, BASP1, BCL2L2, BDNF, BEND7, BET1, BEX2, BEX5, BNIP3L, C5AR2, CA10, CA6, CACNB4, CALB1, CALD1, CALM1, CAP1, CAP2, CASP4, CASP8AP2, CBX3, CCDC117, CCDC138, CCDC92, CCDC93, CCKAR, CCT2, CDC27, CDH12, CEBPD, CEBPG, CELF1, CELF6, CENPO, CFAP70, CFAP92, CHCHD2, CHD7, CHMP5, CIAO2A, CKAP4, CKS2, CLEC12B, CLEC4A, CLEC5A, CLNS1A, CLUL1, CMPK2, CNIH1, CNN3, COMMD8, COPG2, COPS4, COQ10B, COQ5, COX7A2, COX7C, CPAP, CPEB3, CPNE4, CRADD, CTSL, DCDC1, DCT, DCTPP1, DDO, DEK, DHX9, DIXDC1, DKK3, DNAH7, DNAJA1, DNAJB7, DNAJC16, DNAJC6, DSG4, DUS2, DUSP7, DYNLT2, DZIP1, E2F5, EBP, ECM2, EFNA5, EIF2S3, EIF3E, EIF3L, EIF4G2, ELAVL4, ENAM, ENG, EPPK1, ERAP2, ETV1, ETV6, FABP4, FAM53C, FBN2, FBXO22, FBXO33, FGD4, FMN1, FST, GABRA2, GABRB1, GABRG1, GAPDH, GASK1B, GCSH, GFM2, GIMAP5, GIPC2, GLE1, GLIPR1L1, GLOD4, GLRX, GMPS, GNG12, GNL3, GPNMB, GRIP1, GSK3B, GSPT1, GSTA3, GSTCD, GTF2IRD1, GUF1, H2AC6, H2AZ1, HACE1, HAT1, HBEGF, HCFC2, HDGF, HIGD1B, HKDC1, HMGN1, HNRNPK, HPGDS, HSPE1, HYCC2, IFT25, ING3, IPO8, IRF2BP2, IRX5, ITGB3BP, IVD, JMJD1C, KAT6B, KCNA1, KCNAB1, KCNS3, KIAA1958, KIF23, KIF3A, KLHDC10, KLHDC3, KLHL24, KLRD1, KMT5A, KPNA2, KRT24, LAD1, LAX1, LBR, LCORL, LDHA, LGALS4, LHX2, LHX9, LIPC, LMO2, LRRC4C, LRRTM1, LUM, MACO1, MAGEB16, MAMLD1, MANBA, MAP3K13, MAPK1, MC4R, MED26, MEF2C, MESD, METAP1D, MFSD6, MINAR1, MKRN1, MRPL39, MRPL49, MRPS18B, MRPS33, MSX1, MTUS2, MYBPHL, MYL12A, MYOZ2, NARS1, NBEA, NCK1, NCOA1, NDUFA1, NEGR1, NELL2, NEXN, NFATC3, NHEJ1, NIPBL, NOP10, NPM1, NR2E3, NR2F2, NRXN1, NRXN3, NSA2, NSD3, NTAN1, NUDT19, NUDT2, NUP205, NUP88, OCIAD1, ODC1, OPN1SW, OR10A6, OR10K2, OR2T6, OR5AR1, OR6A2, P3H2, PAK5, PAPSS2, PARP6, PCNA, PDE1B, PDK3, PECR, PGAM1, PGD, PHACTR3, PIGM, PIGP, PLPP6, PMP2, POGLUT2, POLE4, POLR1D, POLR1H, POMGNT1, PPARGC1A, PPP1R1B, PRDM5, PRDX6, PRKCB, PRPF3, PRPF4, PSMA2, PSMA6, PSMB5, PSMB7, PSMC6, PSMD2, PSMG2, PTCHD3, PTEN, PTF1A, PTGR1, PTMA, PTP4A1, PTS, PTTG1, QRICH1, RABGAP1L, RAD51, RAE1, RAN, RARRES1, RASA2, RBM12, RBM18, RBM22, RBMX2, RBP1, RDH10, RDH14, REST, RHOBTB1, RMI2, RNF130, RNF145, RNF182, RPAIN, RPF1, RPL11, RPL15, RPL22L1, RPL23, RPL26L1, RPL27, RPL27A, RPL32, RPL39, RPL5, RPL7, RPLP1, RPS13, RPS24, RPS3A, RWDD1, RXFP1, RXRG, RYBP, SAMD8, SARNP, SAXO1, SCARA3, SCGB2A2, SCP2, SEC14L1, SEC22A, SEC61G, SELENOS, SF3A3, SFXN1, SGMS1, SGO1, SHE, SHOX2, SIGLEC10, SKP1, SKP2, SLC10A7, SLC25A16, SLC25A30, SLC25A33, SLC39A10, SLC40A1, SLC46A1, SLC4A1AP, SLC4A7, SLC7A10, SLCO1B3, SLIRP, SMAP1, SMURF2, SNRNP27, SNRPE, SNURF, SNX13, SNX25, SNX27, SOCS5, SOX30, SPIC, SRP14, SRP54, SRSF9, SSB, SSBP1, SSU72, ST13, ST8SIA1, STAMBPL1, STBD1, STC1, STMN1, STON2, STT3A, SUZ12, SYNE2, TATDN1, TCF4, TCHP, TENM1, TET2, TFB1M, THNSL1, TIA1, TIMM9, TM7SF3, TMEM44, TMEM51, TNFSF9, TOMM20, TRIM10, TRPC1, TSG101, TSLIG1, TSLIG3A, TTI2, TTR, TUBA1A, UBE2L3, UBLCP1, UBXN4, UCMA, UFD1, UFM1, UGT1A1, ULBP3, UQCRB, UQCRH, USP20, USP9X, UTP11, UTRN, VCF1, VCL, VMA21, VSNL1, VTI1A, XBP1, XPR1, XRCC1, XTBD1, YPEL5, ZAR1, ZBTB20, ZBTB43, ZCRB1, ZFAND2A, ZFP36L1, ZFP64, ZFYVE16, ZIC2, ZNF12, ZNF280B, ZNF317, ZNF367, ZNF383, ZNF547, ZNF629, ZNF664, ZNF667, ZNF75D, ZP4, ZPLD1, ZSCAN21
